Paper: PMC5415769
Source: Rummagene, which extracts columns of genes from supplementary tables. Genes are given as human symbols even where the study used another organism, and not in the table's order.

Column: 12974_2017_840_MOESM2_ESM.xlsx-Sheet1-Protein_Gene_Symbol
Caption: for quantitative proteomic analysis of primary microglia in which heavy-labeled protein from the microglial BV**2**  Table S2. Differentially expressed proteins filtered by Welch’s t test (p < 0.05) and |z-score| >1. (XLSX 19 kb)
Genes (103): CENPV, STX7, CD180, H1-5, HNRNPH2, ECHS1, ARL8B, PHB1, SHMT2, ANXA5, ATP6V0D1, ANP32A, COX7A2, ANXA4, SUPT5H, HMGCL, GATM, GLO1, STING1, SEC13, SMU1, HNRNPLL, HSD17B11, MTCH2, HK2, KPNA3, COX6B1, MYO1F, PTPRC, SRI, RUVBL1, SDHA, SMARCC2, PRPF40A, MTA2, CTSC, TECR, GSTO1, TAPBP, SET, PLEC, CORO1C, GLTP, ACTL6A, SUB1, DBT, RBM3, PHB2, PGD, CTSZ, KPNA6, ARL8A, NUP153, AIF1, TCIRG1, NAXE, RPS14, HEXA, MDH1, IAH1, ACOT13, RAB32, TUBB, CAPG, HADHB, DCPS, ACADS, LAMP2, NPC1, INPP5D, HEXB, BAX, CRYZ, SAR1A, GPD1L, VAMP8, BLVRB, DYNC1I2, PSMC1, APOE, HCFC1, EIF3G, LGALS9, PSMB4, ASL, HNRNPR, LSP1, ACTR2, OXCT1, SH3GLB1, HNRNPH1, APEX1, ILF2, ATL3, CHD4, COX6C, LBR, MYO1E, PLCG2, NUP85, FKBP5, CYB5R1, FUBP3

Column: 12974_2017_Article_840.nxml--Top_10_upstream_regulators_by
Caption: too, undergo this transition to alternate substrate utilization (Table 1). HADHA, HEXA, HEXB, and PLCG**2**  Upstream regulators from IPA analysisINSRIFNGIKBKBAPPNRF1TP53XBP1Ins1CST5Cdc42
Genes (8): CST5, INSR, TGFB1, MYC, NFE2L2, TP53, HNF4A, RICTOR

Column: 12974_2017_Article_840.nxml--Activated_upstream_regulators_by
Caption: too, undergo this transition to alternate substrate utilization (Table 1). HADHA, HEXA, HEXB, and PLCG**2**  Upstream regulators from IPA analysisINSRIFNGIKBKBAPPNRF1TP53XBP1Ins1CST5Cdc42
Genes (8): IFNG, NRF1, TP53, CST5, INSR, XBP1, APP, IKBKB
